Source: Rummagene, which extracts columns of genes from supplementary tables. Genes are given as human symbols even where the study used another organism, and not in the table's order.

Genes (11): ATP6AP2, ITM2B, C19orf12, DMPK, VCP, PRNP, SLC9A6, GRN, TRPM7, PABPN1, HTT
Column: 415_2024_Article_12314.nxml-Table_2-Genetic_etiology_contributors_in_case_of_genetic_disease

Paper: PMC11136742
